Paper: PMC3378881
Gene lists read by software from the paper's tables and supplementary files (Rummagene). Names were converted to human gene symbols, whatever the organism studied; row order is not kept.

Column: gks041.nxml--Symbol
Caption: transcriptional regulation of 18 putative targets known to be involved in DDR checkpoint signaling (**Table 2**)  Transcriptional targets of CUX1 involved in DDRATMATRBRCA1CCNG1CDKN1ACHK1CHK2FANCD2MDM2NBS1RAD17RPA1RPA2RPA3SMC1L1TOPBP1TP53TP53BP1GAPDHACTBUBC
Genes (20): ACTB ATM ATR BRCA1 CCNG1 CDKN1A CHEK1 CHEK2 FANCD2 GAPDH MDM2 RAD17 RPA1 RPA2 RPA3 SMC1A TOPBP1 TP53 TP53BP1 UBC
